Paper: PMC7761936
Gene lists read by software from the paper's tables and supplementary files (Rummagene). Names were converted to human gene symbols, whatever the organism studied; row order is not kept.

Column: vaccines-08-00735.nxml--Known_Master_Regulators
Caption: Several others examples of master regulators controlling the tumor immune environment are listed in **Table 1**  List of known putative master regulators of immune checkpoint moleculesAP-1IRF-1MYCNANOGSTAT3STING
Genes (5): IRF1, MYC, NANOG, STAT3, STING1
